Paper: PMC8011224
Gene lists read by software from the paper's tables and supplementary files (Rummagene). Names were converted to human gene symbols, whatever the organism studied; row order is not kept.

Column: 12859_2021_4070_MOESM2_ESM.xlsx-S5A_-_Model_features_Human_Micr-gene_name; 12859_2021_4070_MOESM2_ESM.xlsx-S5A_-_Model_features_Human_Micr-ensembl_gene_id
Caption: studies do not have metadata sex labels (left portion of each panel in Fig. **2**)  Additional file 2. Supplementary Tables
Genes (29): CD99L2 G6PD EIF1AY HNRNPH2 EIF2S3 STAG2 ZDHHC9 RPS4Y1 KDM5D ZBTB33 ZFX RNF128 SLC6A8 PUDP NLGN4Y KDM6A ZFY SH3BGRL IL13RA1 ZMYM3 TSC22D3 OFD1 UXT ZRSR2 NLGN3 UTY RS1 DDX3Y USP9Y

Column: 12859_2021_4070_MOESM2_ESM.xlsx-S5B_-_Model_Features_Human_RNA--ensembl_gene_id; 12859_2021_4070_MOESM2_ESM.xlsx-S5B_-_Model_Features_Human_RNA--gene_name; 12859_2021_4070_MOESM2_ESM.xlsx-S5D_Model_Features_Mouse_RNA-se-ensembl_gene_id; 12859_2021_4070_MOESM2_ESM.xlsx-S5D_Model_Features_Mouse_RNA-se-gene_name
Caption: studies do not have metadata sex labels (left portion of each panel in Fig. **2**)  Additional file 2. Supplementary Tables
Genes (36): DDX3Y RBM3 ZRSR2 RBBP7 ITM2A KDM6A FOXP3 EIF1AX ZFY MAGED2 OFD1 SMS UTY OTUD5 MID1 CYSLTR1 IL13RA2 IQSEC2 EIF1AY COL4A5 RPS4Y1 NDUFB11 MAGEH1 TBC1D8B RPS4X LAMP2 PCDH11Y TMSB4Y USP9Y NLGN4Y KDM5D ARMCX2 HDAC8 MSL3 TSC22D3 VCF2

Column: 12859_2021_4070_MOESM2_ESM.xlsx-S5C_-_Model_features_Mouse_Micr-hsapiens_homolog
Caption: studies do not have metadata sex labels (left portion of each panel in Fig. **2**)  Additional file 2. Supplementary Tables
Genes (22): ARHGEF6 BTK ZNF182 HMGN5 TSC22D3 CXorf38 NKAP SMC1A SYN1 MOSPD2 PRRG1 PSMD10 MECP2 UTY SRPK3 RBMX2 RAP2C DDX3Y HDAC6 KDM5D CDK16 SASH3
